Paper: PMC9357325 (part 2 of 3)
Source: Rummagene, which extracts columns of genes from supplementary tables. Genes are given as human symbols even where the study used another organism, and not in the table's order.

Column: 12864_2022_8801_MOESM10_ESM.xlsx-anxiety-Ortholog_Name_ENTREZ
Genes (2136): FOXD4L1 LHFPL2 MTOR SURF2 PADI4 TMEM184B ABCC8 SLC5A7 RAVER2 CAPRIN1 MUC4 HOMER1 ITGB1BP1 GRAP POLR2F EPB41L2 DSPP CASS4 TSPAN3 SLC19A3 SHANK2 C19orf12 CASP7 KCNB2 IER3IP1 LRP2BP HSF2BP NDST4 FGF21 F13A1 RALGPS2 PADI3 CATSPERT CCDC88C APC SESN3 LIMS2 CYP3A5 NID2 DBNL CDC42SE2 TAOK3 GRIN2A BTN2A2 ALG11 CRHBP RIN3 FOXO1 GCNT4 TRAK2 NEBL ALDOC DNAAF4 TTC23L SRGAP1 MEIS2 C1QTNF12 PLA2G6 ADCY3 VSIR ZFYVE27 RIMBP2 TSSK4 WNT2 ERGIC2 ZDBF2 NUP214 SLC44A5 MAP2K5 DNM3 SDCCAG8 CDH5 SUN2 ALPK2 ARPC3 NUFIP1 SREBF2 DROSHA PHF21B REM2 MAP3K7 DDRGK1 GNLY TIAM1 ETFB TAL2 MEGF10 SRPK2 B3GALT1 CUL2 CGNL1 FERMT2 CYP3A43 PPP1R1B ENC1 RASSF2 HELB TNFSF4 IMP3 SPATS2L CHRM2 KATNAL2 GFAP MACROD2 GDPD3 FBP1 PRMT1 IFNA4 MGAT5 ASPM DUSP4 SMC6 THUMPD2 DAPP1 ELAPOR2 RCN2 NPAS2 SEC61A2 EPB42 NDUFC2 CDC14C EDAR KCNH4 NAMPT SMYD1 GPD1L MRPL44 ALS2 TIMD4 MTSS1 GRIA1 SORCS2 ST3GAL3 SMAD6 PTPRC SYNJ2 PCSK2 GYPB THBS4 BFSP1 NCF4 FBLN5 ATP2A2 COA6 INTS2 PCDHGA4 CTTNBP2 AP2B1 NRG3 DYNC1I2 TIMP2 REXO4 ACADL DOCK4 ITGAM CPA1 NTRK3 PRIM2 SEC23A TMOD3 ITSN2 CD53 LRRC8D CDKN2A SVIL CBY2 RAD21 BRIP1 DLGAP2 PRAMEF12 LPIN1 UFM1 SLC49A4 CDK8 TMC2 SUB1 MARK4 CDHR3 HEATR3 TRIM37 ZYX TRPA1 USP32 ACSS3 PRNP COMMD4 HAVCR2 SLC24A3 FBXO31 RHOQ SUV39H2 NAV3 CNIH3 TMEM140 FGF9 HIVEP2 COX6A2 RYR2 GPT2 CAPN3 CYFIP2 LIN7C SHISA2 TTC21A WIPF3 CFAP58 CPT1A SCRN2 DISC1 ADRB1 SULF2 SATB2 RHOBTB3 LPCAT4 KANSL1L HDAC4 IFNA1 ACTN1 CLCN7 FKBP9 ALDH4A1 TEX2 GTF2IRD1 PTPRM GALNT7 SYTL3 ANKRD27 REV1 C4orf17 PCSK9 ARHGEF33 P3H1 DKK2 MEF2C NEB KBTBD4 PBX3 SPRED1 NUDCD3 CEBPB CRB2 MEF2A ZIC4 MPRIP APPBP2 BRINP2 CAB39L CLSTN2 TMEM132D PSMG3 RANBP9 WDFY2 ASIC3 ECPAS SHC3 ZBTB46 HAAO UNC13C MPP4 SIRPA EFEMP1 ADAMTSL1 BMP4 HIKESHI RAPGEF3 ULK4 SKAP2 OR13C3 NFX1 CYP19A1 CEL CAMKK2 NPPC RINT1 GALNT11 SLC8A1 ESRRG TREM2 TRIM43 ST6GAL2 CELSR1 COX17 KANK1 VCL B3GLCT NMI NCAM2 GRM5 PAPPA2 HS3ST2 EIF3M TET3 SPARCL1 GRM4 EEF1B2 HEATR4 INSC BHMT PCP4 PIP5K1B CYP3A4 ARHGAP18 OLFML3 ARHGAP27 AADACL4 GATA4 ADAMTSL2 MICU1 FMNL2 CTRC RASAL2 ALPI GSK3A STRN4 TNFRSF1A VAMP4 DDX19B CASP12 SAG MAN2B2 KCNQ2 ACER2 CLDN4 RFC3 LYRM4 DCLK3 DDI1 YTHDC2 ZNF562 GNG2 STARD3 EDN1 C4BPB DPH6 MBNL2 PTPRD MYEF2 KRTAP13-1 MAST2 RELL2 LARP4 ARPIN DYNC2LI1 MCOLN2 ST20-MTHFS NIFK PRAMEF4 PIK3C2G HDHD2 MCTP2 FGD3 GALNT9 MYO5A TOMM40 CNTNAP3 APP CYP2W1 TM9SF3 KIF27 STRADB SUSD4 APBA1 OR52N1 TTYH3 DEK SSC4D CD2BP2 NDST3 FN1 ACSL3 ACO1 TP53RK ITIH3 COP1 CTF1 PDK1 GLDN ACER3 FBXO15 CDPF1 BTNL2 TNR CNTNAP2 SOHLH2 JAK2 EXTL3 LDB2 TIPE2 VRK2 ENO4 UBQLN1 ARHGAP22 ASIC2 LMBRD2 MUC1 ALX4 WNK2 TRIOBP GCFC2 RTEL1 USP36 ME3 EVA1C CABLES1 RACGAP1 AVP PCED1B HLA-B RXRA NPR3 DPP4 PTX4 IDH2 PGAM2 TPST1 CADM3 SCAPER FLYWCH2 SLC4A8 CD59 WFS1 MGAM2 FBXO38 FER VAPB CHMP3 TRIM13 MAP1LC3B2 GIMAP4 ALOX15 TPK1 LPAR1 UBE2J2 KRTAP4-5 TPTEP2-CSNK1E OR52N2 SERPINF1 POGLUT3 MEGF9 SLC35F3 GNAS ALB TREML2 NCOR2 AGAP3 MAP3K21 NAGLU WRNIP1 IL24 PYDC2 DIS3L2 H4C4 SIRT5 TG ATL3 SRP54 PAK2 ATP6V0D2 UBR1 GLIS3 PPFIA2 YTHDF1 XPNPEP3 PRDM2 LYPD1 RBPJ ESR2 PLCB1 PSD3 OR13C8 ANGPTL3 CHPF2 UBXN4 NUAK1 PLEKHM3 KRTAP10-9 RTF2 GKN2 APOC2 SFTPA1 BIN1 NSMCE2 BCL2L15 MTUS2 RUNX1 GAB2 RORA LAPTM4B CNTNAP3B SRGAP2B CRYBG3 FBXO30 FBXL5 PGM1 PCNX2 FGF18 MMP8 COL11A2 COL9A3 METTL4 APBB2 SLC26A3 GNPNAT1 DIRAS3 WWP2 SEC31A NEIL1 ADAT2 UAP1 DEFB105B EPB41L4A GNAQ NEK6 ST6GALNAC6 EXOSC3 CNTN3 CSF2RB SLC10A7 PPM1D KCND3 CTBP2 SC5D GJD4 MB21D2 RASA4 IRF4 FXN LRRIQ4 SORBS1 GAB1 HSPA5 CAP2 HSD17B3 HSPB8 OBP2B LCN1 EBF2 WDR4 WARS2 PM20D2 TBPL2 EP300 AP4B1 DLX4 NEDD8 ODAD2 DPF3 N4BP2L1 CDC42EP2 PIGS GLIPR2 NKAIN4 PAPSS2 NGB MMD2 EGFLAM MFN2 CARD14 TBCE GSR HERC3 NEDD4 RAD52 SPI1 MAP1LC3B OR2T11 CA8 NRXN3 MAGI1 CERS6 NCK2 PPIAL4C TXN TRPC6 USP25 CHRNA7 ATXN3 BRCA1 GRAMD4 RHPN2 NEIL2 CACNG4 MARVELD2 TTC38 NAT8 MLH1 PPP4C PPP5C SMARCD3 CDK5RAP1 DNER WASHC2C KCNC1 LGALS1 ATOH8 SKA2 VWA2 CHRNA4 BARX2 IRAG1 GFRA1 NFKB1 ABCC9 LYZL2 CDC14B BNIP3L DCLK2 KLF11 SLC39A14 RRP12 PRAMEF8 CKM NRG2 OR10G2 ZCCHC4 CBFA2T3 BCL2L11 NAT1 LRRC8C TMEM63C IPO4 SYNE1 SLC38A4 AHRR SHPRH BMP1 GOLPH3 BRINP3 ANAPC4 MYLK CADPS2 TAS2R41 ODAD4 ADD2 MMP9 TCAF1 SLCO1B1 ABCA3 ROBO2 MAML2 PCMTD2 IPPK PIK3R4 RIPK1 ERVV-2 RCBTB2 GPR39 NRXN2 TTF2 EIF4E2 TRPM1 LAPTM4A HMGCLL1 TET1 NIPSNAP2 CAPRIN2 P4HA1 PARP11 ASB2 SCARA3 LY75-CD302 RICTOR CDCP2 SHROOM3 ZRANB3 DCLRE1C SLC2A7 NOX4 AP4S1 GIGYF2 TAFA2 DAB2 TP53BP2 ETV6 DIP2B IL2RA PDZRN4 SFRP2 C4BPA FAP CUX2 DSC2 MLST8 SDC1 STIM2 NELL2 CLIC5 ANKRD42 CBR4 SLC39A11 CDA LHFPL3 GALNT16 CPNE3 CYP3A7 ZNF324B ADGRL3 TP53I11 SHQ1 GRM1 PPP2R5B TMOD2 CTBP1 IFFO2 MTHFD2 RAB11FIP3 FLII ADCY8 OR4D5 HAO1 NRIP2 ROR1 ADORA1 SERPINB6 CHI3L1 BIRC3 MMP3 ELN ELAVL2 GMEB2 IL6R DTX2 GSTK1 TTYH2 LIMCH1 UGT1A3 SLC18A1 ABCA9 FBXW11 ADTRP TLL2 PHACTR2 UTP20 PIK3AP1 TPTE STARD5 HRH4 CENPF MTMR2 ATP1A4 CPD SAP30BP PPP1R12A ARHGEF3 BCAT2 DPYSL2 UBAC2 SAR1B PTH2R PPP4R3A MBNL1 NUP98 ATP5MF-PTCD1 PAFAH2 SCN2A SRGAP2 TERF2IP FTH1 CCBE1 SMOC2 SEPTIN11 PTPRF GPHA2 PRKCQ SLC4A10 PIP4K2A SLCO1C1 VASH1 PLPP4 MPPED2 F10 YKT6 FHOD3 DEGS2 LANCL2 B4GALT1 HJURP PPIL3 ERI3 LHX4 ERBB4 TM7SF3 ABL2 CD36 APOL1 WIPI2 SCN3A SEL1L3 MBOAT4 ALG8 MMP7 ROCK2 HS1BP3 SPOCK2 CAMSAP2 KHDRBS3 GJC3 HOMER2 RC3H2 TRPM3 SMYD4 CNTNAP3C ZBED3 SLC12A5 SFTPA2 RBX1 LRFN2 PPME1 RPAP3 NSG2 QRICH2 TCP11L2 PRKN TRPC3 BIN3 RIC1 GALR3 OR10A3 MGMT CARMIL1 GLCE CRISP3 FGD4 GALNT17 C13orf42 BRD3 PLCG2 PTGIS SCIMP PRDM15 VIPR2 CYP2D6 SLC36A2 IFNAR1 MYZAP LAMA3 GDAP2 AFF1 YAF2 ACVRL1 PAK5 TP53I3 SSH3 YWHAG ARHGAP10 MDGA2 CPT2 PPP1R2 PPIAL4D RRAS2 CTU2 ANGPTL2 TOX2 CST7 CELF2 CASP8 RPS6KA5 C3orf62 ERICH2 ACO2 MYOC CREB5 GNAI1 BEAN1 FUCA2 ARL2 KCND2 BNC2 FTL PICK1 EYA4 EXT2 APCDD1L ABCC12 CCDC169-SOHLH2 ARHGEF38 MEIS3 GRIK4 HIVEP3 CCZ1B PACSIN2 SLC16A4 SACK1F EPB41L4B ARNT2 TBPL1 B3GNT2 SYT2 ARPIN-AP3S2 FLRT2 NOS1AP GDI2 PLCH1 BAIAP2 SORCS3 FBXO36 ABCD3 HECW1 MTBP TPD52L2 SORBS2 ODR4 CHFR LRIG3 MAFF HTR1E PTPN5 FOXD4L3 DUSP19 ATP6V1C2 RHOJ TMTC2 SCUBE2 RCL1 GSTO2 PPP2R2B STYXL1 DERA ITGB4 ATXN3L GPD2 ZNF181 CALCOCO2 ZNHIT3 IGF2R LGR4 SINHCAF AK4 NELFCD ABCB1 TNNT3 SLC6A4 PYROXD1 MAN2C1 NIBAN1 ZC3HAV1 ITPRIP CYP2U1 SFMBT2 RBP2 CWC27 QSOX1 HOXB13 LEPR TSPAN2 GPR4 TGM3 CACNA1C ACSL1 SLC22A2 ILKAP VAV2 PPFIA4 CD276 PLCL1 BCL11B ABCF2 C5 EXOC3L2 UBTD2 CRISP2 RPE SNX4 SLC24A2 ERLIN2 LRRFIP1 ALPG KDM4A HACD3 WLS HLA-C KRTAP13-2 AMDHD2 SOCS5 TTC8 TLK1 SLC2A13 PVALB BUB3 TMEM117 NOS2 GBP2 KYAT3 ACAT2 CALHM3 TNFRSF4 WSCD1 ABCG2 COLGALT2 ESCO2 SH3RF3 RAD51B HABP2 MOXD1 AKT3 IRAK4 HPS1 CSTF3 RANGRF AMPH TREH ABCC4 STOX2 ZNF423 C2CD2 SIRPB2 KCNN3 NRP2 EIF4EBP2 GFRA4 NOVA2 FAM171A1 SRRM3 CC2D2B RPEL1 TMCC3 SLC1A3 ELAVL4 FRMD3 HNRNPK PPP3CB DCC CCL24 FTCDNL1 GTF2IRD2 ALK NPBWR2 EPB41L3 CYP4V2 NANS MGST2 ZNG1F HPR GMDS LAMC2 HS2ST1 NQO2 CPE WWOX BMP8A SLC5A10 KPNA3 SPHKAP TNFRSF11A SIRPB1 APOB SLC4A5 NFE2L3 ABCF2-H2BK1 RIPOR3 NSMCE1 CLK1 APTX CYTH3 CALD1 MDC1 MICU2 WWC1 POLK JAZF1 NWD2 SRMS GABPB2 SFXN4 PRDX6 FAT2 SGSM3 PFN4 FLVCR1 IGF1R ERG PRAMEF27 NPAS3 ANGPT2 NCOA1 PHF5A MYL4 UST LRRIQ1 DSCAM TRAF1 EPAS1 HS3ST4 BCL2L12 HTR4 RYR3 MTX2 PHACTR3 CAT RCBTB1 TFEB CES3 LYN MYLK3 AGAP1 FANCA CHRDL2 SLCO1B3-SLCO1B7 BRAP MYLK4 CASP3 TAF3 APOE STX17 HSPBAP1 UFSP2 VWC2L P2RX4 ZMAT4 FUT2 SLC66A2 TENM2 SPAG5 AFAP1 DDHD2 POLDIP3 HAO2 ALDOA NPR2 FBXO39 TIAM2 PABPC1L MINDY3 SPP2 ORAI3 SERPINA12 OR4E2 NFATC1 TMTC1 STK39 ITIH4 RNASEH2C POSTN TJP1 SORL1 GYPE NTN4 DSG2 CXCL12 B4GALT4 MTHFR TEAD4 ST8SIA4 PYROXD2 PLPP3 ZNF418 EHD4 DYNC2I2 TMEFF2 TNFRSF10A KHDRBS2 PRKAG2 LTBP3 DLG2 XDH NIF3L1 SIM2 PDLIM5 EPHA1 WASHC1 SEZ6L2 OR4C45 AP1S3 C10orf88 PRAMEF2 RPE65 DACT3 GRIA4 CELSR2 FBH1 SLC22A3 OR2T27 DPYSL3 MAP4 C1QTNF7 BRINP1 GALNTL5 OR6N2 CPSF2 PIK3R1 EXOC4 RASSF3 TMC1 LGI2 FOXJ2 SERHL2 TNS3 CPSF3 GAREM1 MAP4K3 ST3GAL5 PNPLA8 SNAI1 OPRL1 SMAD4 RBM44 FBXO32 FNBP4 NEDD4L DOC2B NAT10 ARHGAP25 ARFGEF3 PGM2 TLR3 VNN2 KCNF1 MAP7 PCBD1 RBFOX3 CHST11 KRTAP9-1 ST6GALNAC3 ARHGAP26 MDH1 MTMR4 CRACR2A LARS2 GALNT4 ANGEL2 GALNT5 DYSF SLC13A3 DNAJC5 CLEC4E PRKCD RELB SVEP1 DMRT1 SND1 RAMP2 FBXL16 BACH2 GRIP2 CASTOR2 NOL4 RHBDF2 CASQ2 LRRTM4 FYB2 TNKS2 PPIAL4A CLEC3A DCHS2 ESR1 EHD3 PPP6C KCNJ3 NECTIN2 PARG SH3BGRL2 SLC4A1 FNDC4 APOL2 ZNF561 KRTAP13-4 RSPH3 JAKMIP2 NUPR1 TGOLN2 COL4A2 BATF2 NCR2 REN CORO2B IQSEC3 NMT2 EBPL IFNA8 SLC2A4RG ADAMTS5 PER2 CCDC88B TNFRSF19 GLT8D2 ABCA1 PDK2 FADS2 CADM2 PDE9A MFAP3L NFE2L2 FLOT2 FLNC ATPAF2 CPED1 GRHL2 SNAI3 FBXL13 FSTL4 ERCC5 AKAP3 TLN2 SLC39A10 MAP4K5 ACSF3 SLC46A2 CHST3 ARHGEF7 UGT1A5 LIG3 PKD1L2 IRF2 FADS1 NGLY1 TNFSF8 CDC42BPG OR8G3 GALNT10 PKD1 PPP2R3C L3MBTL3 HMGCR TXNRD1 DAB2IP CCDC3 GLI3 HTATIP2 STRN3 ITPR2 FSCN3 GINS3 STXBP3 VDAC2 LTB4R2 IFNA5 HIBADH IRAG2 PDZRN3 CSMD1 CFAP96 CCL11 CNGB3 HTT FOXJ3 LAMB4 FGF1 NATD1 CCL21 ATXN1 ENDOV TIMM23 CREB1 TUBGCP3 MAML3 MAP3K20 GRPEL1 OS9 BLVRA S100A12 VWC2 EDEM3 ATP23 TOP2B RANBP17 PRIMPOL ERVV-1 ZDHHC11B OR13C9 SLC24A4 ABCC3 STING1 IL12RB2 GTF2H2 FGFR1OP2 KDSR NAA30 THBS3 NKIRAS2 KCNIP3 TNFRSF13C POMT2 MLX ELP4 SERPINE2 AGXT2 CWF19L2 EBF3 POR ELAPOR1 TENM3 DDIT4L SLC47A2 GTF2H2C HFE HSPB3 KANK4 SLC9D1 ECI2 GMFB AEBP2 RCAN2 GALNT1 FCHSD2 CLEC19A SDF4 PHACTR1 IGSF3 VSTM2L OR2B6 MEGF11 MPZL3 CTTN CAPN1 HPSE2 LZTS3 EPN2 ABLIM3 FARS2 ARID1B HSDL2 PPP2R5E NMU FHIT VPS13C CYTH4 CNP PSMD5 CYP39A1 SMYD3 CHN1 ASAP2 TRIO PRRT4 PLOD1 MAP2 PHLDB2 IMMP2L SYNPO2 LOXL3 ACTR3B SETD4 CALM3 HLA-F XKR4 PKP4 KCNJ6 BBC3 WWC2 PIEZO1 STK35 DCLRE1B STAT3 PLAU MRPL28 ELMO2 BABAM2 PFKFB3 ARHGEF37 ARHGAP8 SOAT1 PRDM6 ARHGDIB FANCM ABTB2 EBF4 PPARGC1B DOCK2 HIPK3 DCLRE1A TGFB3 SLC5A3 PARD3B VASH2 GNE GID4 UCHL3 ARFGEF2 MAMDC2 TM4SF1 E2F3 PFKFB2 MAGI2 ULK1 INPP4B TRIM42 MAPRE3 TAOK2 GPAM APOL3 RPTOR BLK PPP4R4 DEFB107B ADAM17 TRAPPC13 SLC22A12 DDR2 PIGF CYRIB RBFOX1 MAST4 LANCL1 CFAP298-TCP10L ERCC2 SUN3 PDPK1 TUBG1 PGM5 FBXO10 SLC13A2 VWF KCNJ4 PPP2R2A DMRTC2 SMOC1 CACNB2 CDK5RAP2 MCF2L PCNX3 MGAT3 SLC4A11 FBXO28 SYNPO2L MINAR1 PSME2 STPG2 DOCK7 PPFIA1 SCN1A ROR2 RASGRP2 GLP2R LIMK1 IL22RA2 BIVM-ERCC5 SYT1 SLAIN2 SLC36A4 TGM2 PIEZO2 POU4F3 XPOT POLE4 NIPAL2 NVL SIPA1L2 CDKAL1 DRAM2 RGL1 SLC4A4 VKORC1L1 CPEB4 RAPGEF4 TRIM4 RHEB ABLIM1 SLC44A1 MTTP EDIL3 GCH1 HLA-E NTF4 TRPC7 AP3S2 TBX4 LOC107983987 ABTB3 OSR1 YY1 ADCY4 PRUNE2 C4orf50 KCTD3 MYOF LPCAT3 KCNMA1 MCU EIF2A SMAD3 SPOCK3 B3GNT7 CLIP1 HMMR VPS26C ADAM12 TTC7B PPARA RBPMS KCNH2 PRR5-ARHGAP8 IDH1 ARHGEF1 BRCA2 EIF2AK3 RHOBTB1 CDK1 PWP2 CD300LD HTR3A VAV3 EZR DRC3 CD44 EML2 BICD1 PREX1 LNX1 CDK5RAP3 GRIK3 RRM2 LONRF2 CLASP1 CIB2 KIRREL3 TNPO3 MKI67 TAP2 PREX2 STAM2 LCE2C PEPD PADI2 PDE4B LCE2D PROSER2 AMPD3 SLC26A4 TRMU CYB5R4 MRC2 RFC2 SIN3A ASAH1 SCUBE1 GDNF SMARCAD1 HP MSI2 NUAK2 LRP4 SLC3A1 MAPRE2 PRRC2C SNX2 RIF1 KSR2 LMX1A PDE4D GCAT NMNAT2 MRTFA GRAP2 SCN2B PGCKA1 NAPEPLD UBE2NL NRXN1 SUCNR1 ETFA TPTE2 ALOX5 LDLRAD3 USP6NL OCIAD2 NSL1 SRRM4 STARD13 BACE2 TINF2 NBEAL2 NRG1 IFNGR2 FBN2 NOS1 CASP4 UBE2C EXOC2 TATDN3 CASP8AP2 IFNAR2 GLRX MAP2K4 GPD1 WWTR1 MAP3K4 TRIB2 ANO3 EGLN3 TJP2 EEPD1 ARHGAP42 CARF HLA-G GABBR2 MTG2 CLEC4D CACNA2D4 SPOCK1 OSBPL2 OR4C46 DPY19L3 MX1 SLIT3 CISD2 TLR4 TNFRSF21 TCF7L2 NDUFC2-KCTD14 NR3C2 SCNN1A ZFP36L1 CDNF B4GALT5 SPIRE2 CMKLR2 SH3GL2 XRN2 NAALADL1 PPM1E SPIC SLC25A52 PI4K2B HAT1 PRKCA AQP9 UNC5C GLI2 PPP1R13L NAA20 CRADD RSF1 DNAJB12 ARAP3 GTF2F2 MAPK8IP1 TARBP1 SLC9C2 TTC4 RIN2 GMPR2 L3MBTL2 INTS4 OPA1 GFRA2 PIK3C2B NOS3 OXR1 TFDP2 PEX3 ITGB5 PPP6R3 TTC3 CTNNA3 TCAF2 LRIG2 TRRAP SETD3 NDFIP1 WDHD1 RSPH10B2 MRAP2 NIPAL3 KAT5 KSR1 DAO HIPK2 KCNN2 LCE2A SLC41A2 COG3 BMP7 TBC1D2 APBA2 C2orf69 ITPKC UTRN STIMATE-MUSTN1 IFNA2 MMP27 RGS6 CD8B2 BTG1 DAPK1 PECAM1 ATRN NT5M JAK1 SUCLA2 DHRS3 PENK ITGA4 PAK1 PSMG4 F2RL2 ARC FBXO46 CLEC4F CNR1 SH3BP4 TRIM2 CSMD3 SLC4A1AP BDH2 MACROH2A2 NTRK2 WDFY3 CD34 ADAM9 PTPN7 ALMS1 TBK1 GALNTL6 OLFM3 NAV2 ZFAND4 RCN1 POT1 SGO2 NHLRC3 HAUS4 CNOT4 FGFR2 RHBDD2 ARG1 TDP1 CDH2 FBXL17 FOXD4L4 MCFD2 SGSM2 RMND1 PNOC RB1 SLC29A3 SETDB2 GSG1L2 SCFD2 SZT2 IDH3B LOX DNAJC10 WNT3 CERT1 MLIP HAS2 EBF1 AIFM2 DNAI4 PCDHAC2 GPR12 KLC3 SPACA4 SLC12A1 FAR2 MPP3 ISM1 VASP DOCK8 TULP4 STPG4 PHF2 OR8D4 CREB3L2 NR5A1 HTR2A GRAPL LAMA2 AURKA NOX5 PPM1B CACNA2D3 MAPKAP1 SLC22A23 CSRNP3 OR13C2 TEK VEGFC CDH13 MAPK3 EMILIN2 MCM3 ANGPT4 CYP4X1 CLDND2 NNMT XIRP2 EVX2 ISM2 RNF103-CHMP3 LTBP2 KCNJ8 MORC3 ARPC1B STUB1 ABCF1 LGR6 ITGAL DLX2 ASIC1 NARS2 USP4 LPIN2 IQGAP2 ORC2 ACOT4 DIABLO DICER1 RUNX2 NFKBIA PML RTN2 AGTR1 CPNE4 MDH2 STMN3 PLCB4 SETD1A ERMP1 CACNB4 EMC9 NR4A2 SCAF4 GOSR1 NR1H3 ARHGEF28 RETREG3 RPS5 FREM2 METTL13 SLC28A3 KCNQ3 CACNA1D SERPINA6 KLHL42 MAPK10 TFAP2D MCCC2 COL4A3 RETREG1 CYB5R3 MIEF2 RBFOX2 OR7C2 CUL5 IFNA21 TACR1 RECQL RHOG CTNND2 PTPN1 KCNK2 TGFA ISLR2 PDHX P2RX7 DDC ZP3 TAF1B CAMKMT RASA4B CFLAR ATE1 SLC4A7 GTSE1 ANK3 TNFRSF13B RAD51C SPHK2 TNFAIP1 SLC37A3 ABLIM2 HS6ST3 CDH4 GPM6A PPFIA3 PIK3CD ST8SIA1 CCSER2 PPEF2 CDK14 YWHAQ RRBP1 RFX7 PCSK6 CAPN2 GALNT13 ZNF622 EEF1A2 GLO1 ALG14 CLPB MYCBP2 DRG2 NSUN2 NCF2 SLC39A12 SLC2A5 TBC1D24 GOLGA3 TYW1B PPP1R2B INO80D ERICH3 MATN2 SELENOK NAT2 RBMS3 KCNIP4 CAB39 KPNA1 ZHX2 GAD2 COL1A1 POU2F3 LIFR TSHZ3 GNA13 CHRFAM7A SRCIN1 CFTR HS3ST3A1 COBL PIK3R6 VPS51 NFATC2IP SLC2A9 APOH BRAT1 POC1B-GALNT4 SLC27A4 IGDCC4 ASTN2 MKKS SMYD2 TRPC4 FZD4 TAF4 SLC6A3 CYTH1 SERINC3 AP3M1 OIT3 PRKAA2 B3GALT6 TAFA3 SPTLC3 GNPTAB TRPM4 PBK GTF2IRD2B SCARB1 KRT18 MAB21L3 SLC1A1 MYT1 CIMIP7 DELE1 ARHGAP23 CACNA1S MELK RCAN1 ZNRF2 FBXO3 SPNS3 NTSR1 ADRA2B PRKG1 KCNQ1 PCDHB4 SGMS2 CPXM1 OR10X1 AMOTL1 TOM1L2 DUSP29 ARPC1A EVL SOST CHST6 PDGFRB ELP1 FASTKD2 GNA12 KCTD13 YPEL2 ERC2 TBC1D4 MBOAT2 NADSYN1 ABCD4 OR4C13 CARS2 CRHR2 MSX2 ADAMTS13 AKR1B1 NR1H4 OLIG3 CHN2 EYA2 IGF2BP1 NSF ANO4 NCAM1 PELI2 OR13C5 CDYL2 ACYP2 SYNE2 TUSC3 PEMT ARHGAP24 PARD3 PALLD SGK1 RPRM SUDS3 NSG1 RASA1 ATG16L1 EHD1 PMAIP1 TNNC2 TNC PTCHD4 TM4SF4 PXYLP1 F2R SIAH3 MAGI3 PDLIM3 AGPAT3 FBXL7 ERP27 GSN SRGAP2C GBGT1 GALNT14 PAPSS1 JCAD TLCD4 MS4A13 SSBP3 DTNBP1 SYNGR2

Column: 12864_2022_8801_MOESM10_ESM.xlsx-anxiety-Ortholog_Name_ENSG
Genes (2133): TNFSF8 TP53I11 NR1H4 SUDS3 OR4E2 CLEC3A SIN3A ACVRL1 CAMKK2 CXCL12 ROR1 TMEM63C COX6A2 DRC3 BRINP3 CLIC5 HIKESHI RICTOR ERP27 CNTNAP2 TNPO3 INPP4B STARD3 FBXO32 BAIAP2 ACYP2 SPARCL1 PRDM2 VASP PML QRICH2 PGAM2 COG3 SPHK2 RCN2 CPT2 MAP1LC3B UFM1 ARHGEF33 ESRRG STOX2 MAPRE3 ABCA3 RUNX2 GALNT16 CISD2 HDHD2 TM4SF1 PRRC2C PDK2 GTF2IRD2 YAF2 KRTAP13-1 HAO2 CD53 NEK6 PDGFRB PRKCD EVA1C UBR1 ERCC5 IQGAP2 LCN1 EIF2AK3 MAGI1 TPTE2 SERPINF1 CPSF2 MORC3 SLAIN2 SAG HRH4 MICU1 CPED1 TAS2R41 RANGRF STX17 EXT2 NDUFC2-KCTD14 EEF1B2 HS6ST3 PRKAG2 NECTIN2 TLCD4 QSOX1 WNK2 DNAAF4 ARHGAP22 EXOC3L2 DLG2 MDH2 ARHGAP18 ZDHHC11B SATB2 WDFY2 EXOC2 NFATC1 TBPL2 CYP2W1 CNP BTG1 CHFR TP53BP2 ITGB1BP1 LANCL2 NSMCE1 ITPR2 LARP4 C4BPB TAOK3 OR8G3 LPIN1 NRXN2 SERPINA12 RACGAP1 IL6R HELB CELSR1 SORL1 CAP2 KCTD3 MRAP2 CAPN1 NGB SLC13A3 PFKFB2 ETV6 DSG2 PRAMEF27 GLI3 SELENOK IL22RA2 GALNT14 BCL2L11 MDC1 SHC3 RPRM WWC1 LPCAT4 KLHL42 DEFB107B PRAMEF12 SMAD6 APOL2 TOM1L2 SPIRE2 AURKA SMAD3 IRAG2 MMD2 DHRS3 RASSF2 AMOTL1 USP6NL DAPP1 MKI67 RASA4 TET3 ADAMTSL2 PICK1 ZRANB3 NUP98 FOXJ3 PARD3 FKBP9 SERPINE2 TPTE TJP2 ARHGAP24 ACOT4 ATPAF2 SLC2A13 LGR4 TMEM132D SLC46A2 COL1A1 PAPSS1 SCARB1 EML2 VWC2 NANS CLSTN2 LRIG3 RANBP17 CYB5R3 RBFOX3 NAT8 POT1 POMT2 ZHX2 UBAC2 OBP2B ISM2 EMC9 ABCG2 AMPD3 SLC26A3 HLA-F SLC44A1 TRIOBP ALS2 HP LRP2BP SLC2A9 BIRC3 PIK3AP1 LYN IFNA1 PTGIS CWF19L2 GRIK3 BIVM-ERCC5 HPS1 MYLK3 LMX1A DCLK3 MAFF LY75-CD302 FADS2 NEDD4L MCOLN2 KYAT3 BMP7 TRAK2 IL24 TREML2 ADAT2 BRD3 TRIM4 RIPK1 ZNRF2 KHDRBS2 TRPC7 MELK TSPAN2 LRP4 EXTL3 RGS6 CARD14 GALNT10 SFTPA1 PTPRC DNER GABBR2 CHST3 SLC37A3 MRPL44 XDH ENO4 SPRED1 ZNF181 CREB1 MAP2K5 IL2RA TAF1B SLC2A5 CFAP58 MTUS2 BNC2 CHN1 UBE2C PTX4 TREM2 OR13C9 PAPPA2 MGAT5 GLDN NELFCD RPE65 TBC1D24 FASTKD2 SPNS3 MCU SLC22A12 ME3 PDPK1 PCSK2 NOVA2 F13A1 CAB39L APP FAR2 HS3ST2 ZYX LAPTM4B SPOCK3 PRIMPOL GPR39 ST8SIA1 COP1 EHD1 ELAVL4 TAP2 GIGYF2 PRUNE2 ATXN1 PCED1B HMGCR PABPC1L COL4A2 SLC18A1 CSMD3 GRM4 TRPC3 PHLDB2 ATP23 PRKN NPAS3 IFNAR2 CACNB4 PARD3B MBNL1 PLEKHM3 KPNA1 SETD1A TREH GIMAP4 CACNA1S CDKN2A MAN2B2 CKM OLFML3 L3MBTL2 BDH2 RPS6KA5 GBP2 SHQ1 DAB2IP PPFIA3 CLEC19A YTHDF1 FNDC4 ACTN1 HSPA5 GSTO2 RALGPS2 LDLRAD3 FYB2 EBPL SCUBE2 TUBG1 SLC44A5 APCDD1L NAGLU AIFM2 PCNX2 MMP7 CSTF3 SLC13A2 BATF2 GRIA1 SPAG5 SLC28A3 ETFA HAS2 TRIM2 PPP1R12A OCIAD2 ASIC2 BRCA2 AK4 SLC27A4 RRBP1 ARHGEF3 ARHGAP25 PPP1R1B CPA1 COMMD4 GPR12 SLC22A3 TRIM13 OR4C46 GRIA4 AMDHD2 SLC25A52 TTC23L ALDH4A1 HPR TAOK2 B4GALT5 PLCB1 C1QTNF7 AP3M1 NOS2 KLF11 CACNG4 SEC61A2 CACNA1C DDX19B SCUBE1 TRPC6 ZIC4 NFATC2IP SORCS3 GFRA1 TXNRD1 TTC7B GNAS GALR3 ATRN STYXL1 LTBP3 LAMC2 MRTFA ARHGEF28 VIPR2 ADAM9 CYP3A5 GPM6A PIEZO1 ATL3 LYPD1 DERA YKT6 P2RX4 LTBP2 PARG MMP3 BCL2L15 PIP4K2A TGFB3 RBX1 RIF1 KCNQ3 MDH1 CRYBG3 RNF103-CHMP3 GLO1 UBXN4 KCNIP4 ELAVL2 CIMIP7 PPFIA4 PNPLA8 SCRN2 DDIT4L CPNE4 NTRK3 ABCF2-H2BK1 AKAP3 DTNBP1 GPD1L KDM4A MX1 NTF4 BIN1 ZNF562 PSMG3 TUBGCP3 ALX4 ALDOC CHRFAM7A TCF7L2 RHPN2 GALNT7 STRN4 IDH2 ROCK2 GDAP2 ALG11 NHLRC3 HACD3 TXN CASP8 GNA12 ALPK2 YTHDC2 STK35 STAM2 ZBED3 PAK2 ANO3 TEK KLC3 OR4C13 SRGAP2C TSSK4 SERHL2 NUDCD3 TRPC4 TIAM1 CASP8AP2 TIMD4 DSC2 CERS6 ACSL1 SLC39A14 ETFB DSPP SLC4A11 BRAT1 GTF2F2 VPS26C TPK1 NRG3 ARHGEF38 CRHR2 TMEFF2 APPBP2 EBF4 HAAO ZNHIT3 GJD4 STIM2 ZDBF2 TENM2 CCL11 SSH3 GFRA2 OR13C8 NPAS2 FGFR2 GKN2 PGCKA1 SKA2 EDN1 NMI PIK3R1 ABL2 ZFAND4 FBXO28 GINS3 OR52N2 NEDD8 STXBP3 DCLRE1B ZNF622 EIF3M STK39 CD59 MCTP2 NAMPT OS9 PYDC2 ITPKC CRHBP PRMT1 GTF2H2 ILKAP NIF3L1 TP53I3 PIGF KCNJ4 INSC COL4A3 CCDC3 CLEC4D ABCD4 PADI3 USP32 CDC14B CCDC169-SOHLH2 GLCE DLGAP2 CDC42BPG MAML3 GDPD3 CDK14 LHFPL2 ALG14 UFSP2 PHACTR2 CDC42EP2 CASP7 RAMP2 NRG1 OR10X1 CMKLR2 ZFYVE27 VAV3 DELE1 DDHD2 CTBP2 ARHGAP23 CDC14C HIPK3 BBC3 FMNL2 DNAJC5 C19orf12 GID4 FBXL17 FERMT2 HLA-B ENDOV PPEF2 EVX2 SLC2A4RG ARHGEF37 RELB CCDC88B RHOBTB1 NOS1 ERMP1 NRG2 CPE GMFB BCL11B TIAM2 PPME1 PTPN7 SLCO1B1 IRF2 SMOC1 KANSL1L RBPJ CHRM2 DOCK8 TM7SF3 BACH2 RECQL RTN2 FLNC OR8D4 GPD1 FTL RIN3 SLC39A11 COL9A3 POLDIP3 SLC12A5 RPAP3 PCNX3 KRTAP13-2 SUB1 TET1 MIEF2 MAGI2 LMBRD2 FAP ARID1B TCAF1 RHBDF2 FBXO38 DBNL PPP2R2B ELP4 TAL2 TG PIK3CD NTSR1 PCDHGA4 NAA20 RPE WDR4 NNMT ANGPTL3 CACNA1D NATD1 DTX2 ALK KHDRBS3 BRIP1 PRAMEF4 VSTM2L NUP214 CDPF1 RIN2 ERBB4 SCAPER RASGRP2 ADTRP SCFD2 NARS2 CREB5 TMOD2 HEATR3 NCR2 CCDC88C FNBP4 APOH C3orf62 TNFRSF4 ARPC3 NKAIN4 LYRM4 MPP3 NCF2 AP3S2 FRMD3 UBTD2 APBB2 PPP1R2B GLIPR2 GNAI1 PDLIM3 PPP2R2A PRAMEF8 ABCC8 PRAMEF2 CLDND2 HSPB3 SERPINB6 CD34 CPSF3 GAREM1 NOS3 CDA DUSP4 EHD3 POSTN SURF2 PVALB EBF2 SNAI1 GFRA4 EZR CNTNAP3C SACK1F AQP9 PPP1R13L MSX2 GRIK4 EFEMP1 VWA2 NFE2L3 THBS4 OR13C2 SYNPO2L PPFIA2 UNC5C JCAD DISC1 DMRT1 UBE2NL OPRL1 NRXN3 RIMBP2 TJP1 PLPP4 DROSHA TACR1 PEPD FHIT EPB41L4B HSDL2 BMP8A STAT3 VAV2 SLC9D1 WIPF3 VDAC2 PSMD5 FGD4 EIF2A PPM1D NOS1AP SUCNR1 CDYL2 C4orf50 B3GNT2 GSTK1 DUSP19 IER3IP1 HAO1 PIEZO2 CSF2RB WASHC2C SRRM4 CCBE1 PXYLP1 SLC5A10 MACROD2 SEZ6L2 FGD3 PRRT4 KIF27 LOX GDNF HTR3A AMPH MAP4K5 GDI2 LIN7C PWP2 SLC1A1 SLC5A7 CLDN4 MAST2 EPB41L2 SCARA3 NAT2 PROSER2 IMP3 SLC49A4 RHEB NEDD4 ECPAS SPATS2L NKIRAS2 NAV2 FER NRP2 KDSR RSPH10B2 TNR SLC29A3 DCLRE1A CADM3 BRAP SYNPO2 VSIR EYA2 ST3GAL3 SIRPA TGFA DOCK7 NUPR1 VASH1 TYW1B SPOCK1 SNX4 PPP6R3 MACROH2A2 RAD51B TNFRSF1A ATP5MF-PTCD1 ROR2 ARHGAP27 PCDHB4 TRPM3 SLC5A3 SLC24A3 PMAIP1 PSME2 NPR3 KRTAP9-1 PYROXD1 SFTPA2 ADAM12 FBXO3 ABTB3 PHACTR3 PRKCQ DACT3 NTN4 ZNG1F AGXT2 SETDB2 ANKRD42 PDE4B KCNF1 KCNIP3 ITIH4 SMOC2 FOXD4L1 ANGPT2 ASIC1 LAMA3 VEGFC LONRF2 PKD1 ITSN2 EPN2 XPNPEP3 ITGB5 GALNTL6 APBA1 GNG2 BTNL2 TRIM42 CDC42SE2 GPT2 DMRTC2 NFKB1 RRP12 MAPK10 NDUFC2 SOCS5 PARP11 PPP5C EGLN3 CTNNA3 OR6N2 FGF1 CYP19A1 EVL TRAPPC13 MEIS3 ITGAM SLC12A1 GOLPH3 CARMIL1 WNT3 IFNGR2 ARG1 MRC2 KATNAL2 STMN3 CRB2 PCBD1 UAP1 FLII COLGALT2 NFKBIA GFAP SLC47A2 KANK1 DYNC2LI1 HTR1E WSCD1 SRGAP2 SLC26A4 NSG1 OR2T11 MTTP KCTD13 PIK3C2B IFNA2 MYLK4 ADCY3 ADAM17 RFC3 ELAPOR1 CD300LD PCP4 ADAMTS5 PDZRN4 RELL2 TTYH3 SCN2B XRN2 METTL4 ANAPC4 MAPKAP1 SGMS2 ISM1 DSCAM SSC4D TNFRSF19 EDIL3 HOMER2 WARS2 SCIMP TBC1D4 CADPS2 CDHR3 DNAJC10 PPP3CB SGO2 ASAP2 RHOJ SLC24A4 MOXD1 SRP54 CYTH4 TNFAIP1 SND1 NSUN2 OLFM3 PENK ELP1 OSBPL2 TMOD3 CNIH3 LPCAT3 MBOAT4 FN1 HLA-G PPP2R3C ASB2 ANKRD27 MGAT3 SH3RF3 PAFAH2 BIN3 POC1B-GALNT4 INTS2 CBFA2T3 OR10G2 SLC24A2 PALLD SLC4A7 APC DDC ANGPT4 PAPSS2 MMP9 GCFC2 NCK2 RBFOX2 NAV3 WASHC1 TARBP1 MEGF10 DEK FCHSD2 DAB2 KRT18 PDZRN3 PNOC F10 SCN2A WDFY3 NRIP2 CCZ1B CC2D2B NRXN1 NCAM1 HIPK2 ZP3 SLC35F3 ST8SIA4 CSRNP3 SDCCAG8 GNPTAB ADD2 BMP1 ZMAT4 GALNT4 DLX2 ZNF423 CDH2 CALM3 HSPBAP1 MTBP ELMO2 GNAQ TBPL1 EPB41L3 CAMSAP2 SMYD2 LPIN2 CCSER2 CAPN3 ERVV-1 GTSE1 ACAT2 XKR4 ODR4 EP300 LDB2 ST20-MTHFS HTR2A PIK3C2G DCLRE1C KCNJ8 ASPM AHRR PDE9A SCNN1A TLN2 LIMCH1 USP4 FBH1 MAP3K20 ARPIN-AP3S2 CDK5RAP2 HSPB8 IMMP2L FBP1 LIFR GRM5 NMNAT2 FBXL16 HERC3 UTRN LRRIQ1 TEX2 EHD4 OLIG3 CHRDL2 BFSP1 B4GALT4 MKKS GJC3 TMC1 ZCCHC4 UGT1A3 WFS1 IFNA5 TPST1 HLA-C NIPAL3 TNNC2 MEF2A SETD3 TLL2 NIBAN1 ABCC4 FBXO15 IFFO2 ADRA2B ULK1 SVEP1 ST6GALNAC6 BICD1 PPP1R2 HMMR ACSF3 S100A12 MYEF2 GRAPL PTPN5 EPB42 CYTH3 GALNT1 ZNF418 STIMATE-MUSTN1 STPG4 ZNG1C DKK2 RAPGEF4 BMP4 MINDY3 KCNN3 CUX2 GALNT13 PPARA MYZAP CFAP96 SIAH3 PRKG1 ADCY8 LRRTM4 TRMU RAVER2 PADI2 KCNJ6 B3GNT7 PACSIN2 CNTN3 CACNB2 CASP4 FGF21 ALDOA ABCD3 EEF1A2 PHF2 THUMPD2 PLCL1 MFAP3L HAT1 AFF1 RBM44 TATDN3 AKT3 RYR3 UBE2J2 ABLIM3 BNIP3L TMTC2 TTC8 RMND1 KCNH4 APOL1 LCE2C PCSK6 TNNT3 OXR1 SPIC GALNT9 KRTAP13-4 MYLK TENM3 SLC22A23 MYOF MTOR ABCF2 HSD17B3 SOHLH2 FSTL4 GLI2 EXOC4 IPPK ERICH2 APOE GSK3A SRGAP1 CRACR2A ZC3HAV1 ADORA1 FANCA ITPRIP CTF1 ATP6V1C2 CLEC4F RHBDD2 CYP39A1 SPACA4 TTF2 SYTL3 SNAI3 CASQ2 STRADB GABPB2 ANO4 CYP3A43 NDFIP1 CD8B2 CNTNAP3 NCOR2 ITGB4 LIG3 DIABLO AP2B1 HSF2BP FHOD3 ADGRL3 CAPN2 TGOLN2 TRIB2 FLRT2 SLC36A2 WWTR1 TTC21A SPI1 KCNQ1 ARFGEF2 MAMDC2 DIP2B ERC2 CYB5R4 VKORC1L1 ULK4 GBGT1 JAK1 ACADL CNOT4 SLC66A2 SULF2 TINF2 IGSF3 NPBWR2 GPD2 FOXO1 TMC2 CBY2 ACO2 REV1 CFLAR MMP8 AP4B1 PPP2R5B TTYH2 FADS1 NAPEPLD TRIM37 ORC2 CDH4 KCNQ2 CES3 SHROOM3 DYNC2I2 CYFIP2 HS3ST4 PRDX6 TFEB SEL1L3 ATXN3 MYT1 OR52N1 ABCA9 MARVELD2 SPOCK2 IFNA8 YWHAQ PGM5 ACO1 PHACTR1 TOP2B AVP CYP4V2 ABLIM2 LGI2 PRKCA NAT1 ARPIN ALOX5 PLCB4 ALB FLYWCH2 CWC27 POLE4 NR5A1 NCF4 MCCC2 PHF5A IRAK4 SYNE1 PBK CASP3 OR2B6 ELAPOR2 LOXL3 NAT10 TAF3 HFE SAP30BP CDCP2 DNM3 MAPK8IP1 RCAN1 ABCB1 SIM2 RIC1 GLRX SPTLC3 PLCG2 ABCA1 SUV39H2 YY1 GRIN2A REM2 RAB11FIP3 ITGA4 TNC GLT8D2 ST3GAL5 SGSM2 IGF2R VPS13C ODAD4 RCBTB2 GRIP2 NEB LOC107983987 OR7C2 HMGCLL1 IGF1R ZFP36L1 CDK8 AFAP1 MPRIP EBF1 TOMM40 CASS4 NEIL1 PRNP NEIL2 RCN1 TRIM43 ARHGEF7 HIVEP2 PEX3 DIRAS3 CYP3A7 ERCC2 ANK3 LEPR AP1S3 INO80D PIK3R4 GCH1 NSG2 RBMS3 WIPI2 KCND3 FBXO36 SUN3 HECW1 RHOG SLC4A1 MFN2 PRIM2 OPA1 SMC6 TEAD4 SLC4A8 C13orf42 GYPE WLS TMEM117 ATXN3L SORBS2 CEL UST PIP5K1B C4orf17 CYTH1 CUL5 NEBL ABCF1 ERLIN2 MAP7 NID2 TMEM184B DDI1 TNFRSF10A GALNT5 TP53RK SREBF2 FTH1 NADSYN1 CPXM1 PDLIM5 MEGF11 TNFRSF13C NPR2 BLVRA ATE1 PPP4R4 CERT1 TFDP2 GPAM ESR2 CLPB TSHZ3 GMEB2 PPIAL4A ABCC9 PPP4C TPTEP2-CSNK1E MAPRE2 MLH1 SRCIN1 ERGIC2 SUCLA2 SDC1 LAMA2 MTG2 PPP2R5E SEC31A JAZF1 CNGB3 CCL21 EDAR SLC41A2 TTC3 FOXJ2 CASTOR2 PTPRM C1QTNF12 SLC10A7 NELL2 NSF POLR2F REXO4 TDP1 PELI2 MB21D2 TOX2 GAB1 MLX RGL1 EGFLAM TM9SF3 MEGF9 OR2T27 SETD4 TTC38 SLCO1C1 PLPP3 SRPK2 FUT2 IPO4 SCAF4 XIRP2 THBS3 NFE2L2 PTPN1 YPEL2 MAP3K4 HTATIP2 EDEM3 PDK1 DPYSL2 RAD21 TIMP2 ERI3 IGF2BP1 CACNA2D4 RASSF3 PLOD1 DCC BRINP2 SLIT3 CPEB4 LOC102724560 CST7 USP25 FARS2 BLK CELF2 FGF9 VWF FBXL7 PLCH1 CYP4X1 MAP1LC3B2 KPNA3 PAK1 GATA4 RANBP9 CD44 PIK3R6 BACE2 TRPM1 RASA1 KSR2 SPHKAP RPS5 AGTR1 CLIP1 CYP2U1 SYT2 FREM2 BABAM2 SIRT5 SLC16A4 ESCO2 PIGS LANCL1 GPHA2 FBXO10 DPYSL3 PRDM15 STUB1 MTSS1 DRAM2 LIMS2 CTTN CAT SMYD4 SLC4A1AP DPH6 PAK5 MCM3 NSMCE2 PTCHD4 ARAP3 HOXB13 OR13C5 RCBTB1 MAP3K21 DOCK4 SHPRH IQSEC3 SFXN4 WNT2 CACNA2D3 PKP4 HEATR4 ITIH3 ZNF324B SIRPB2 RCAN2 FBXO39 HS2ST1 JAKMIP2 KCNJ3 PLA2G6 ROBO2 MAN2C1 PYROXD2 LHFPL3 IGDCC4 RYR2 AEBP2 PI4K2B MAP3K7 SLCO1B3-SLCO1B7 SORBS1 ARHGEF1 ASAH1 DLX4 CRISP2 MTX2 GCAT BCL2L12 ST6GALNAC3 MTMR2 SERINC3 SORCS2 FAM171A1 HNRNPK FLVCR1 SGK1 RASAL2 MCF2L DIS3L2 CTRC MAP2 AP4S1 KCNB2 PDE4D TLK1 DDRGK1 HAVCR2 POU4F3 VPS51 CNTNAP3B VNN2 CHMP3 RINT1 TCAF2 TTC4 NWD2 BUB3 POR BRCA1 CYRIB EEPD1 DYNC1I2 FBXO30 MTHFR PCSK9 SLC1A3 BCAT2 ARPC1B KCNK2 METTL13 SRGAP2B SKAP2 SLC39A12 PLAU ARNT2 IRAG1 CTTNBP2 ARHGAP42 KCNMA1 PPP6C PPARGC1B KRTAP4-5 SLC3A1 PTPRD CFTR GMDS SRRM3 CENPF NIPAL2 COL11A2 ALG8 ALMS1 SLC4A10 LGR6 ANGEL2 SERPINA6 HIVEP3 DOCK2 TULP4 EYA4 PEMT DRG2 CELSR2 MUC4 SSBP3 APOC2 MRPL28 ARHGAP10 MPPED2 GRAP2 PPIL3 MBOAT2 MEF2C C4BPA DPF3 STRN3 RRAS2 IL12RB2 ACTR3B AGAP3 NCAM2 NPPC SRMS ODAD2 GNE FBN2 TLR3 POGLUT3 SH3BP4 HDAC4 OR10A3 TNFRSF13B P4HA1 RHOQ MLIP NQO2 RXRA PREX1 TAF4 CALD1 SFRP2 NIFK NUFIP1 SC5D PM20D2 CD276 EPB41L4A RB1 XPOT CYP3A4 RHOBTB3 TNFRSF21 NOX4 CTBP1 OR4D5 CLK1 NR1H3 CPT1A CAMKMT AGPAT3 ATP6V0D2 MPZL3 KSR1 DPP4 FANCM VAPB SLC38A4 ATOH8 ADCY4 PGM1 MYCBP2 LCE2A EPHA1 MAST4 LAPTM4A NR3C2 GALNT17 BRINP1 APTX BARX2 N4BP2L1 LCE2D ENC1 OR4C45 E2F3 LRIG2 SOST GSG1L2 TFAP2D F2R GNA13 MYO5A RPEL1 RC3H2 TRPA1 HTT NR4A2 MGAM2 JAK2 EMILIN2 ALPG PRR5-ARHGAP8 IFNA4 TGM2 ARC UNC13C CD2BP2 ADAMTS13 LRRC8C CDKAL1 SLC6A4 ARPC1A WWOX RASA4B MUC1 NDST4 TAFA3 FXN GSR COA6 MTHFD2 CCL24 KANK4 LZTS3 CREB3L2 GMPR2 ITGAL OIT3 CAPRIN1 F2RL2 TNFSF4 SGSM3 GTF2H2C MTMR4 EIF4EBP2 GRAP KCND2 SMARCAD1 SLC4A4 TIMM23 SNX2 TAFA2 SDF4 SIRPB1 ADRB1 ISLR2 FOXD4L3 POU2F3 RPTOR BHMT RETREG3 NSL1 SLC39A10 ASIC3 MAP4K3 NFX1 ATG16L1 APOB DYSF ABCC3 GOLGA3 TMCC3 GLIS3 PADI4 MYOC VWC2L FBXW11 PGM2 NVL SYNJ2 GYPB MYL4 TSPAN3 MAPK3 CDK5RAP1 DICER1 B3GALT1 B3GALT6 CHRNA4 DNAI4 ERG FTCDNL1 EIF4E2 COBL RTEL1 CAB39 SAR1B TRAF1 GRHL2 KCNC1 RBFOX1 TBC1D2 SLC6A3 CYP2D6 LRRIQ4 SOAT1 PRDM6 IDH1 PRKAA2 TCP11L2 RUNX1 DAPK1 OSR1 ARFGEF3 IRF4 NIPSNAP2 RAD51C DDR2 GRAMD4 ACSS3 TGM3 CATSPERT SMYD3 DUSP29 VASH2 LPAR1 LARS2 KBTBD4 ELN NUAK2 CRADD EBF3 KAT5 CHRNA7 TRIO FGF18 P2RX7 MS4A13 ERVV-2 HPSE2 DAO RFC2 PER2 RFX7 ZNF561 CSMD1 PKD1L2 C10orf88 LRFN2 IFNAR1 KCNH2 MBNL2 NMU NAA30 DEGS2 BEAN1 FBXO31 FBXL5 RAD52 ATP2A2 LOC102723553 SEC23A SFMBT2 CGNL1 SMYD1 CLASP1 CHPF2 PPM1B UCHL3 FBXL13 MAGI3 SEPTIN11 IDH3B RTF2 USP36 SYNGR2 ECI2 CNR1 TBK1 LAMB4 SZT2 AGAP1 GTF2IRD2B SMARCD3 MAP2K4 ALOX15 ABCC12 SUSD4 PTPRF CRISP3 LTB4R2 WWC2 SYNE2 FSCN3 PSD3 SPP2 TIPE2 SLC9C2 CTU2 ZBTB46 LHX4 SLC22A2 CAPRIN2 PFKFB3 ATP1A4 LNX1 CALHM3 HJURP ORAI3 CPD INTS4 RIPOR3 GAD2 ESR1 FAT2 PSMG4 AKR1B1 RAPGEF3 MDGA2 PPP4R3A GALNTL5 LYZL2 ARL2 SH3BGRL2 APBA2 C2CD2 SLC36A4 UGT1A5 NBEAL2 GALNT11 NCOA1 ACSL3 TMEM140 PBX3 C2orf69 RSPH3 PDHX IFNA21 NDST3 BTN2A2 MGST2 TBX4 CARS2 VAMP4 GLP2R CHST6 MCFD2 CBR4 SH3GL2 RORA FGFR1OP2 CLCN7 CFAP298-TCP10L NT5M HOMER1 HLA-E GCNT4 SYT1 H4C4 CDK1 GNLY PPM1E SUN2 CEBPB HS1BP3 ASTN2 GOSR1 FBLN5 ERICH3 SHANK2 CDH5 CDNF CUL2 MARK4 SLC2A7 RSF1 NOL4 ACER3 MLST8 MAML2 SLC19A3 RCL1 REN TUSC3 RBP2 FOXD4L4 MAP4 ALPI CPNE3 ST6GAL2 FZD4 NUAK1 WRNIP1 WWP2 P3H1 SMAD4 PCMTD2 KCNN2 SLC8A1 MICU2 TMTC1 CA8 ADAMTSL1 DOC2B HIBADH GNPNAT1 TRRAP GAB2 VRK2 TERF2IP CD36 POLK HS3ST3A1 MEIS2 SVIL LRRC8D MATN2 SINHCAF HABP2 SHISA2 STPG2 MGMT GRM1 B4GALT1 OR13C3 PTH2R TRPM4 EPAS1 TNS3 MPP4 SLC4A5 AADACL4 ABTB2 RNASEH2C TPD52L2 CDK5RAP3 CIB2 PCDHAC2 RETREG1 DCLK2 NTRK2 CABLES1 C5 CADM2 UBQLN1 RBPMS STING1 CARF NAALADL1 TNFRSF11A ARHGAP26 ACER2 SCN3A LGALS1 RRM2 ABLIM1 TLR4 LIMK1 WDHD1 CTNND2 APOL3 PECAM1 MSI2 SIPA1L2 COX17 ARHGAP8 KRTAP10-9 UTP20 STARD5 DCHS2 NGLY1 EXOSC3 CORO2B MMP27 MAB21L3 LRRFIP1 HAUS4 DEFB105B GRPEL1 DPY19L3 CHST11 PFN4 PHF21B ARHGDIB GSN YWHAG CHI3L1 FUCA2 NMT2 TNKS2 MINAR1 CDH13 HTR4 SCN1A TM4SF4 CALCOCO2 CLEC4E SESN3 STARD13 KIRREL3 GTF2IRD1 PPFIA1 DNAJB12 FBXO46 FLOT2 B3GLCT VCL L3MBTL3 ANGPTL2 PREX2 GPR4
